Paper: PMC3783563
Source: Rummagene, which extracts columns of genes from supplementary tables. Genes are given as human symbols even where the study used another organism, and not in the table's order.

Column: v1.xml-Table_2-Gene_Symbol
Genes (60): SRSF1 SKP2 TNPO3 SETDB1 SP1 KIF20A TAX1BP1 SMC6 TOP1 FZR1 NAP1L1 HDAC3 C1QBP SMC5 TP53 TAF1 SRSF4 HDAC2 CREBBP CDC20 TOPBP1 AR TAF6 KDM5C PLK1 BRCA1 CUL3 DDX11 CLTA CFLAR CHD6 PARP1 SRSF2 SRSF5 VPS39 TRA2B CEBPB TAF7 TRIM28 DCAF6 RPA1 HDAC1 GPS2 KPNA3 BRD4 SRSF7 GTF2B CASP8 KPNA5 SNRNP70 KAT2B EP300 EP400 MDM2 CPSF4 TBP GRIP1 CEBPA UBE2I SMN1

Column: v1.xml-Table_2-Synonyms
Genes (16): GPS2 DDX11 EP300 CFLAR SMARCA2 CDH1 CASP8 EP400 TAF1 TAF7 KAT2B SRSF2 UBE2I CPSF4 TAF6 SMARCB1
